Source: Rummagene, which extracts columns of genes from supplementary tables. Genes are given as human symbols even where the study used another organism, and not in the table's order.

Genes (13): AKT1, BCL2L1, CCND1, CDH1, CDKN2A, CTNNB1, EGFR, ERBB2, FOXM1, MYC, RAC1, TP53, WWOX
Column: APJCP-18-3357.nxml--name
Caption: of this sub-network were selected as the hub nodes of the analyzed cluster (see **Tabel 2**)  Top 10 hub nodes of the Cluster-1. The Properties of the Nodes are DeterminedTP53EGFRMYCAKT1ERBB2CCND1CTNNB1BCL2L1CDKN2ACDH1

Genes (10): AKT1, BCL2L1, CCND1, CDH1, CDKN2A, CTNNB1, EGFR, ERBB2, MYC, TP53
Column: APJCP-18-3357.nxml--Name

Paper: PMC5980895
